Gene lists read by software from the paper's tables and supplementary files (Rummagene). Names were converted to human gene symbols, whatever the organism studied; row order is not kept.

Genes (5): CCND1, CCND3, MAF, MAFB, TP53
Column: hematolrep-16-00070.nxml-Table_2-Genetic_Alteration

Paper: PMC11627159
